Gene lists read by software from the paper's tables and supplementary files (Rummagene). Names were converted to human gene symbols, whatever the organism studied; row order is not kept.

Genes (67): FMO1, CGNL1, SEPTIN5, IVD, MGST3, PIP4K2C, CHCHD4, ACO2, CLPTM1L, EPB41L3, NHERF1, ALDH8A1, PABPC4, CPT2, LACTB2, GBA2, MISP3, TRAPPC13, HSPA12A, RMDN2, ATP1A1, HSPA8, LIPA, MOGAT1, ABHD10, BOD1L1, ETFB, WASHC1, CTTN, PSMA1, MECP2, PLXDC2, UFD1, ASRGL1, CYP4F8, SRSF7, MPC2, MME, HPCAL1, RPL21, NDUFAF7, HOGA1, PDLIM4, G6PD, CDHR2, RUVBL1, ROGDI, FN3K, USP40, XRCC6, ATP6V1B1, TMCO1, EPS15, HABP2, DECR1, HGD, CYP1A1, COX4I1, RPS3A, AP1B1, IARS1, AIF1L, SLC3A1, DDAH1, ATP5MF, SRP14, AMN
Column: main.nxml--Pig_gene
Caption: and time points (two-way ANOVA with Tukey's HSD post-hoc test, adjusted p-value < 0.05) (**Table 1**)  Details of the 70 proteins significantly differentially expressed between groups and across time pointsAP1B1BOD1L1CYP1A1RUVBL1ABHD10ACO2AIF1LALDH8A1AMNASRGL1ATP1A1ATP5MFATP6V1B1CDHR2CGNL1CHCHD4CLPTM1LCOX4I1CPT2CTTNCYP4F8DDAH1DECR1EPB41L3EPS15ETFBFMO1FN3KG6PDGBA2HABP2HGDHOGA1HPCAL1HSPA12AHSPA8IARSIVDLACTB2LIPAMARSMECP2MGST3MISP3MMEMOGAT1MPC2NDUFAF7PABPC4PDLIM4PIP4K2CPLXDC2PSMA1RMDN2ROGDIRPL21RPS3ASEPT5SLC22A10SLC3A1SLC9A3R1SRP14SRSF7TMCO1TRAPPC13UFD1USP10USP40WASHC1XRCC6

Genes (69): CPT2, HABP2, COX4I1, RPL21, NHERF1, MISP3, CDHR2, PSMA1, SRP14, ABHD10, ROGDI, HOGA1, RUVBL1, PDLIM4, FN3K, MME, CYP1A1, USP10, RMDN2, ETFB, CTTN, RPS3A, DDAH1, LIPA, SRSF7, ACO2, MOGAT1, AIF1L, AMN, USP40, ATP1A1, ALDH8A1, LACTB2, CGNL1, SLC3A1, CYP4F8, PABPC4, PIP4K2C, IVD, TRAPPC13, TMCO1, GBA2, ATP6V1B1, XRCC6, HSPA12A, UFD1, ASRGL1, G6PD, AP1B1, NDUFAF7, MECP2, EPB41L3, FMO1, CLPTM1L, ATP5MF, HGD, SLC22A10, MGST3, HPCAL1, IARS1, BOD1L1, PLXDC2, WASHC1, MPC2, SEPTIN5, EPS15, DECR1, HSPA8, CHCHD4
Column: main.nxml--Human_gene

Genes (20): RXRA, COX5B, ACTB, PPARD, ACADVL, TFEB, RXRB, MPC2, AP1B1, ACADM, PPARA, H3-3A, ETFB, CPT2, CYP1A1, ATP5PO, COX4I1, PPARG, RPS16, PPARGC1A
Column: mmc12.xlsx-Sheet1-Unnamed_2
Caption: Supplemental Table S12

Genes (71): HABP2, RPL21, ABHD10, NHERF1, EPS15, RUVBL1, XRCC6, MGST3, PSMA1, AP1B1, CYP4F8, BOD1L1, MPC2, AIF1L, HOGA1, COX4I1, HSPA8, CYP1A1, PLXDC2, PDLIM4, HGD, LACTB2, ASRGL1, CLPTM1L, LIPA, SRSF7, SLC22A10, CDHR2, USP10, ATP6V1B1, FN3K, AMN, G6PD, ROGDI, MME, IARS1, DDAH1, UFD1, ALDH8A1, NDUFAF7, PABPC4, CPT2, PPARD, TRAPPC13, DECR1, RXRB, IVD, ACO2, RPS3A, MISP3, PIP4K2C, EPB41L3, USP40, GBA2, PPARA, PPARG, HPCAL1, PPARGC1A, SRP14, RMDN2, ETFB, CTTN, CHCHD4, TMCO1, FMO1, SLC3A1, RXRG, MOGAT1, RXRA, WASHC1, HSPA12A
Column: mmc10.xlsx-Sheet1-Supplemental_Table_10_Network_Mapping
Caption: Supplemental Table S10

Genes (7): RXRG, PPARD, PPARGC1A, PPARG, RXRB, PPARA, RXRA
Column: mmc10.xlsx-Sheet1-Unnamed_1
Caption: Supplemental Table S10

Genes (68): PSMA1, EPS15, DECR1, ASRGL1, EPB41L3, NHERF1, SLC22A10, MGST3, HABP2, MPC2, CGNL1, WASHC1, ATP5MF, MISP3, UFD1, RMDN2, CLPTM1L, MOGAT1, ATP6V1B1, PIP4K2C, RUVBL1, G6PD, HSPA12A, PLXDC2, ABHD10, CYP4F8, CPT2, LIPA, PABPC4, USP40, CYP1A1, PDLIM4, HSPA8, CDHR2, AIF1L, NDUFAF7, RPL21, SRP14, ATP1A1, USP10, ACO2, SRSF7, IARS1, XRCC6, COX4I1, SLC3A1, TRAPPC13, ETFB, CHCHD4, ALDH8A1, AMN, MME, HOGA1, FN3K, MECP2, TMCO1, FMO1, BOD1L1, GBA2, RPS3A, HGD, HPCAL1, AP1B1, DDAH1, LACTB2, CTTN, ROGDI, IVD
Column: mmc6.xlsx-Sheet1-Supplemental_Table_6_Summary_table_of_the_validation_with_external_datasets
Caption: Supplemental Table S6

Genes (8): FMO1, IVD, AMN, MPC2, SLC3A1, HGD, LACTB2, HABP2
Column: mmc7.xlsx-Sheet1-Supplemental_Table_7_Overlap_of_DE_proteins_with_PPARGC1A-regulated_IRI_dataset
Caption: Supplemental Table S7

Genes (27): HABP2, USP40, LACTB2, LIPA, HGD, CDHR2, CPT2, TMCO1, RMDN2, IVD, CYP1A1, COX4I1, ETFB, ATP6V1B1, CLPTM1L, DDAH1, NHERF1, HOGA1, SLC3A1, AMN, SLC22A10, MME, MOGAT1, ACO2, FMO1, ALDH8A1, CGNL1
Column: mmc9.xlsx-Sheet1-Supplemental_Table_9_ARCHS4_analysis-_z_scores_of_PPAR-family_transcription_factors_in_genes_encoding_DE_Proteins
Caption: Supplemental Table S9

Genes (11): PPARA, EGR1, CEBPA, KDM6A, E2F7, GBX2, EZH2, MYC, PPARG, FOXO1, ESR1
Column: mmc8.xlsx-Sheet1-Unnamed_1
Caption: Supplemental Table S8

Paper: PMC8253910
